Paper: PMC5619727 (part 1 of 3)
Gene lists read by software from the paper's tables and supplementary files (Rummagene). Names were converted to human gene symbols, whatever the organism studied; row order is not kept.

Column: pone.0182455.s006.xlsx-Myeloid-UCSC_RefGene_Name
Caption: and annotation information for all common markers identified is provided in the Supplementary Material (**S2 File**)  List of common CpG markers associated with a sex-specific difference of ≥0.10.Illumina Human Methylation 450K annotation data are also included for each CpG marker.(XLSX)  Click here for additional data file
Genes (2478): ELMO3 CCND1 ATG5 PLD2 PARP16 OR4D2 PRKCZ SKIC2 STXBP3 B3GNT8 C4orf50 MBD6 GET4 MTMR12 GNA13 DTX1 ABHD16B TAMALIN MYO1A URB1 MGMT PTX4 ODF4 CLIP3 POU4F1 GLT1D1 PPP5C CCDC88C ZNF696 RND1 ASIC2 ANKFN1 ASPSCR1 OTUD7A DRAXIN WWOX IRF4 DCHS1 ANKLE2 GALNT10 MLLT1 ALOX12 AMBP ADORA2B CARM1 CYB5B ATP6AP1 JCHAIN RAPGEF5 CIMIP2C ABCA3 PKD1L1 SLC25A10 CLEC4G SLC45A1 GSDMD SLC18B1 STC2 C12orf76 BTG1 ITGAX ZMIZ1 GATA4 WDFY2 GCA OSGEPL1 SH3BP5L SVBP GPM6B VDAC1 CALR ADAM30 KRTDAP PDIA3 PROC DAPK1 CTRC PDZD7 HMGN1 DNASE1L2 MMP19 ACKR1 MAS1L CCNH DERA TNK1 PTPRE CRAMP1 TNFRSF10A ALG1L2 RGS17 SLC49A3 TNN NAPA KCTD20 NEDD9 RASA3 SETBP1 ARSG TPST1 NPHP4 GPR62 TBC1D24 HTRA1 PIAS1 LIN7A EIF3F DAAM1 CBS TTC7B MYBPC3 OGFR P2RX7 ZBTB42 AGXT TMEM250 SLX4 HSBP1L1 DCAF12 AP4S1 ATP10D CYP39A1 AQP2 MAML2 TMC1 PRAM1 COPZ1 CASQ2 ASB8 SLC36A1 ALK ETV6 FNBP1 ARHGAP27 STYK1 MINDY4 KIF18A TBC1D20 SH3PXD2A ANKFY1 SGCG NID1 RAMP1 PITPNA TIPE2 CYB5R1 NSMCE2 HIP1R KLHL3 HAND2 RXRA VASH1 PIK3C3 AFF1 CDH13 SCARA5 ZNF19 NMT1 SH3GLB1 ZBTB47 SOX17 NFIC FBXO46 PDE4D INPP5J POU2F3 GCN1 C1QL3 B3GNT2 TMPRSS13 EEA1 TRIM21 CNOT10 MAL2 BMX TMEM119 CIT MBTPS2 MVD RXRB SEL1L3 BNC2 ASB2 RNASE7 RUNX1 TNFAIP8 DOT1L COX19 POU2F2 PPID KRT27 DIAPH3 DYNC1LI2 MYDGF C10orf95 TNFRSF1B PDCD11 HDAC3 JAML HLA-DMA PSMB7 CDA EAF2 SLC44A1 MPL GPX3 SPATA6 IL18 EXPH5 MUCL3 FBXW9 RIPK2 LNX2 TRPM2 CUL2 CYTH3 SHLD1 CEBPE SH3BP5 CD2AP RASSF4 RTP1 BBLN NCOA2 ZCCHC10 FAR2 OLFML3 AMOTL1 OTOF TOP1MT KIAA0513 EMILIN1 MAN1A1 ZFAND2B ALPK3 TM4SF19 CAMTA1 RNASE2 PDE6H ERAS KDM6B TELO2 UBE2D1 GALNTL6 DDX59 TSBP1 TSPAN5 TEX2 CAVIN1 DCUN1D2 PHLPP1 ARL2 OR11A1 HSD17B12 PAFAH1B1 PPFIA4 VANGL1 LRRN4 ZHX3 MTSS2 KRT86 PCSK4 KBTBD11 ZC3H12C UXS1 SERTM1 C11orf91 GTF2B SPEF1 S100A2 CNTRL ACKR5 CRIM1 KPNA6 HDAC4 USP10 PI3 RUBCN CFAP92 MYOM2 NOTCH1 ZNF574 ALDOA WDR20 QRFP RIOK2 XYLT1 RPS7 KCNG4 XKR5 WFDC1 LY6G5C PNKP ATAT1 NR2E1 PPP1R36 SYNJ2 USP12 DIPK1B AP1M2 ACVR2B MPP7 TAF1B MYC RP1L1 IAH1 FAM234B ZG16B OBSL1 RAB40C C1orf174 KLHDC4 ELOC YIF1A SERPINB13 FIZ1 KNOP1 CIITA CREB3L2 ITGA11 ZNF251 NOCT ABHD5 PRG2 DOCK1 SSR1 CECR2 PXDN CCNY MYL3 ABHD14A KCNK6 CCDC149 STEAP4 MXD1 RETREG2 EXOC3 SLC10A1 RIN2 BNIP3 ST3GAL4 ELANE WDR91 GPR20 RFX7 CARD11 SYT2 CEMIP LRBA ABCA13 SPOPL CDC123 ADHFE1 FGD4 CACNG2 SRGAP1 KCNN4 PROX2 USP35 WDFY1 SLC5A2 NIPAL4 EHD4 PPP1R12C CLEC2L SLC7A5 ZNF695 GALNS EGLN1 OR2L13 VSTM4 LRRC47 MCRIP2 XYLB LOXL4 ARHGDIA IRF8 MTA1 ZNF221 CORO6 FAM193A SMIM11 CELF1 SLC4A2 ZNF516 SBF1 ARHGEF15 MEI1 IGFBP4 LPIN2 PPP2CA NDUFAF6 KIF19 RABGEF1 ABCA4 EXD3 MUC6 PTEN SEPTIN8 PNPLA2 ERC2 CACNA1B CEP85 EVI5 SLC7A1 LIMD2 PLEKHG4 CFDP1 MAP2 TASOR CUL3 PATL1 CPSF4L SPATA20 FTSJ3 DBF4B SLC9C1 B3GLCT HMGB3 RPL22 RTN4RL2 TAL1 MORN3 CORIN MYO16 SLC10A4 SLC17A2 MLNR QDPR EMID1 COL23A1 EIF3D OR2M5 LIMD1 LOC728743 OPHN1 ULK4 S100A3 ABLIM3 NPEPL1 MPPED2 CEACAM8 PPM1H PITX1 ERCC5 R3HDM4 HECW1 ETV7 SFTPD IFFO2 SLC22A15 CCDC177 SP140L NUDT3 ETNK1 IER3 PPARGC1B NAALAD2 SYPL1 CASZ1 HK3 HTT BST2 MNT SENP2 CFAP65 HSPA5 LGALS2 IFT140 SAMD14 BCL9 LDLRAD2 ADAMTS15 CAVIN2 SLITRK3 SPG7 SLC43A2 PELI2 PRIMA1 C2orf81 NELFB EDDM3A AMOTL2 NPR3 FAM114A1 HSPA4L DPP4 EIF4G3 KAZALD1 VTN ZNF606 DRG1 ATP6V1C1 FAM181B FBLN5 SIK3 CCL19 SSU72 RBM20 RNASE13 MTMR4 TMEM222 ZNF740 STX8 FBF1 SLC38A12 CHD2 AMDHD1 MTURN KLF3 GALNT3 TLR7 PSMA1 ZBTB7A DIP2B FAM107B ELL FAM161B PIK3R5 NFKBIA KIF7 TRIO PCMT1 PTRH1 LMNB2 CKB ZDHHC24 ATG2A KDM4A CTSK UAP1 ING5 TRIM38 SLC39A2 LRGUK SLC22A11 NUDT5 ATOH8 ZBTB45 SLC35F1 EIF5A2 S1PR2 VTI1B OLR1 MCU NTAN1 SUGCT ZNF598 GMDS BTBD2 VAMP8 GREB1 PRAG1 ABHD13 CNGA4 NDUFB7 PRPSAP1 ARHGAP31 EVA1B PLPPR3 IMMP2L SLC9A9 ZAP70 ZNF579 MAST3 AAK1 SMIM15 BNIP3L EBF3 USP42 MBD3 ACSL5 CTNND2 SBNO2 KLF5 TMEM170B NMNAT3 SPINT4 DGKE ADAM19 NUP85 ITPKC MTMR7 KIAA1549L MYORG S100A9 CTSG TRADD RNASE10 PBX2 MAP2K6 CUX2 CDK2AP1 SPARC NAA35 CYP2S1 PEA15 HECW2 IGFBP6 PPP1CC CLINT1 PDSS2 DNAJB6 DNAH1 ZNF362 MARCHF3 PLIN5 TMEM175 C1QTNF4 DAPK2 CCL26 SCN4A PLCH1 IFITM1 YPEL2 AGBL2 TBC1D2 COL21A1 ZNF469 TRPS1 ANO7 KRTAP5-9 TRIM11 VEZF1 CNTN2 ZC2HC1B GRAMD4 MCCC1 MS4A4A C3 SPRED2 CACNA2D4 TRNT1 CRISPLD2 TMEM63A APC2 ERF PTPN7 TMEM273 SPTBN1 ALPI H6PD RPS9 TRAF2 IQSEC2 PLEKHG3 LEP GMFG CRHR2 CHST11 TRPM5 C11orf42 RAD21 MDC1 HCN2 SAMD8 TNRC6A WASL ANXA4 CA3 ZNF575 KANSL1L PHGDH FGF23 LTF GJA5 RNF115 NFYB GRID1 TM4SF20 ZNF335 DDIT4 SLFN14 ASPHD2 GNS TMEM126A KIF26B RNF175 ERGIC1 HDX ZNF592 MOB1B ITPR2 SLCO4A1 SLC25A18 SLC26A8 CCSAP PEX11G LATS2 SND1 TMEM33 MRPS27 FSTL3 USP50 TSGA13 CLDN15 ATP1A4 F8 DRC1 HK2 CD164L2 HBG2 RADIL LRPAP1 USP32 MYCT1 ARID3A UQCR11 KCTD2 PREP FOXP1 ATP6V1A ARMC2 ASAP1 NSRP1 KIF6 CDH1 SPNS2 VASP SARM1 RRM2 SCHIP1 MLST8 ENTPD7 TENT5A ADGRA3 FADD TOX ZNF14 TEKTIP1 PADI4 XPO6 KDM3B ZNF416 PDXK KLHL17 TTLL8 EIF3A WSCD2 CPNE3 ORC2 RSPO3 RINL PRSS8 LAYN CRACDL PI4KB JAK1 ACSBG2 USP31 CLPB MCC FFAR3 NDUFS8 C11orf16 NHSL3 VWA8 VKORC1L1 TM4SF4 GNA12 PRKD3 TTYH3 LAMP5 TNFSF15 DUSP29 PFKFB2 MYPOP OTUD3 CRACR2B FLT1 ZNF609 NUP133 CIBAR2 BRSK2 UBALD2 TM7SF3 FFAR2 PGS1 CHSY1 ALDH2 AGA CTBP2 CYRIA TOP1 RMDN1 ADAM11 CFAP418 MACROH2A1 MAP7D3 EVPL PEAK3 STARD6 AOAH COPG1 SLC22A4 PI4K2B TARM1 P2RX3 SLPI RETSAT PLCH2 ZNF518B PRDM6 CCDC12 IDNK IL17RD HAL ALDH1A3 ARHGAP18 CUBN TRAPPC9 GASK1A SLC1A7 OAF MFSD6 NFS1 KCTD5 PGP SUFU SERPINB10 POLD3 MYO15B SMCP TEX12 SH3RF3 SKOR1 ZNFX1 PTPN9 ZNRF1 PPL CDH23 PLA2G12B NUDT14 ARHGAP21 SNX4 MEIS1 BRAF CETP SLC18A2 PAG1 AGTPBP1 UBALD1 STUB1 PER1 MIS18BP1 PADI2 CD93 EEFSEC GNB1 LDLRAD3 PANX1 LCE5A NNMT HYAL2 SLC7A8 DNAJC11 TGOLN2 CFAP74 RPA3 RAB38 RNF157 CATIP EPOR FBXL20 VWA3B COL4A1 CCIN RFX1 DHX37 GDF15 PRPF40A JPH3 KATNB1 EVC ZNF552 LRRC59 UACA PIM2 RBKS C12orf71 HTRA3 ZNF385D CD9 FKBP10 SORL1 TEAD1 MYEOV KLHL29 ZSWIM4 STIMATE FAM89A GNL2 LETM2 ELOVL3 AMZ1 NME9 SULT1E1 AQP5 LAMC1 LARP4B SLC16A3 AHNAK AGO1 PLAA DMWD MRC2 HS3ST3B1 GARIN1B NSMCE1 MGME1 RHBDF1 MCF2L2 RRM2B S100A14 LILRA6 ACO1 CNP RAB11FIP4 CYSTM1 THY1 CNTD1 KCNK9 TCF25 DOCK7 MAEL CLCN1 MRPL23 TNFRSF21 NCAPH UST COL20A1 PCMTD1 ODAD4 ZBTB12 TONSL GBX1 SHANK2 SLC25A47 STK32B FAM180B CPEB4 LGR4 TG CGN RCC2 UVSSA XKR7 DYNC1H1 CDKN2AIP NTNG2 SLC10A5 DOCK6 HERC1 TCEANC2 SETD1A NHERF1 DOP1B DCAF5 SEMA4C C6orf132 SYNDIG1 SLC35B4 UBE2L6 SLC45A3 PDK4 CSF2 PKDCC VOPP1 G0S2 SPATA21 PFDN1 JCAD MAP4K2 DLG5 RIMOC1 ZFYVE26 IL19 CERS6 TXNDC15 PBX1 HLX ZDHHC19 KLF4 POR ANKRD1 OR10P1 C1orf216 ROPN1L NHEJ1 WDR33 TM9SF3 TRIM31 PARP12 MAP6D1 DPF3 SLC19A1 IRAG2 TNS1 TTC19 ASGR1 TMEM184A PHAF1 CALM1 TECTA CCND2 KIF21B GUCY2F JAK3 IL7R P4HB CAMSAP1 RAB31 SYNPO NUMBL IL2RA FAM120B MOB3B TBC1D1 TM9SF4 COL14A1 CPA2 TPRG1L ZNF827 PTGS2 CTDSPL2 SYT8 FSTL1 ADISSP E2F3 LSM12 CD300LD ZFPM2 TNF MEST FER SEL1L WIPI1 SLC9C2 XXYLT1 TRRAP PLEKHF1 F2RL3 CELA1 CA8 TCHH ABHD16A PYCR2 ARAP3 SRGN CLK2 TNFAIP6 CCDC47 SELP ALPP LENEP ASPRV1 ST3GAL6 PIBF1 PTDSS1 MCM9 SCAP SGPL1 LYL1 MEGF11 MIGA2 ITGA2B F3 PODN RGS14 CFAP45 PCNT TAP1 KLF12 CHRNA2 SLC35F3 SLC37A1 SH2B2 JADE2 EMP3 CCDC27 AIP ZNF786 BAHCC1 BCL2 NUMA1 PRKCH HPS6 RFTN2 FGD5 TRIM72 DOK6 M1AP SCUBE3 IFT80 UNC93B1 MAB21L3 FRMD4A CA2 TMEM18 ADAMTS5 MRPS15 LHFPL2 STAG1 SMIM3 FCER1A ALDH3A1 PPFIBP2 HSP90B1 HCN3 GPR19 TMC8 SLX9 TRANK1 OR2B11 ULK1 NT5C ABHD1 PLEKHG4B USP34 CYTL1 MIP RAD52 CYP4F3 RBM45 PSME4 TBC1D32 FRMD3 BBS2 SIK2 ZCCHC24 NEUROD1 IL20RB NEO1 CD177 AQR AFG2A GPR31 DAB1 SYNGR1 EPHA2 FBXO10 NCAPG2 KPNB1 CXCR1 COQ2 NEK9 TBL2 ARHGAP15 SFXN3 ERI1 LRFN1 SIGLEC16 SMIM24 KCNJ5 RNF141 ESYT3 JMJD1C HCAR1 ZC3H3 KRT9 TBC1D8 TMEM163 C8orf33 LRRC3 EIPR1 DLGAP2 DEDD2 SLC20A1 RBM47 RAB11FIP3 UNC5CL CSTA TTC21B SPSB1 ANKRD13A TANGO6 KIFC1 CRADD SEPHS1 CBFA2T3 SRSF7 CIMAP1B RAB3IL1 LIME1 FSD1 C11orf86 GRK5 KRT7 SLC25A37 MESP2 TNRC18 STK35 PIEZO1 SDK2 ITPKB RNF150 KLF16 COL5A1 UTP23 COQ8A QTRT1 RAB7A IRS1 HLA-DMB HERC3 LAPTM5 ASXL2 ZFYVE21 FOXN3 YBEY AVIL ZDHHC2 OTUD1 STK10 CRYGD EBF4 PEX14 MEPCE IQGAP3 UNC5B CHIT1 ARMH1 SBK2 FUT4 ZBTB46 AQP6 KCNK5 BRSK1 TENT5C SLC12A7 IDO1 HAPLN4 CDCP2 CPT2 DLC1 AUH SYNPO2 GCSAML DCLK1 PPP1R16A HIVEP1 MBTD1 SCIN TCF23 RCOR1 KIAA1755 LDLR EPN3 LRRC42 KLF13 FARSA NOTCH4 TRH HNF1A TRAF3IP3 MRO SPON1 STIM1 HOXD8 HSBP1 ECE1 FAM53B RALGAPA2 TRIM56 PRSS36 GALNT9 PCLO GXYLT2 ATAD3C INPPL1 PIWIL4 IGSF21 MAP2K1 EIF4EBP1 GORASP2 COL8A2 UBR4 SLC2A13 SDC2 PRRT4 UNC13D CACNB1 FARS2 EBPL PBRM1 PFKP RPRD2 CLRN3 DDAH2 FFAR4 LENG8 DAPP1 VPS37C MISO1 REEP6 YWHAG SHISAL1 PROX1 TTC7A ARPP19 RPH3AL TMPRSS9 MXD4 SPIDR MST1R NPLOC4 MDN1 SLIT1 NOC2L ADCY9 NANOG POLRMT TBC1D16 VSTM1 ANTXR1 TLE1 RAPGEF1 TPRKB RNF144A ECT2 IMPA2 DEPTOR MKLN1 MSH3 MORC3 CLEC16A CBARP HACL2 CHST15 CCDC57 RARA ADIPOR2 SRPX2 DNAJC8 TREM2 UBQLN4 TCAP PNLDC1 VAT1 TRIM26 ESPNL CEP350 TRIB1 TRMT44 DNAH10 IGHMBP2 CBX6 FAM234A ST8SIA6 SDK1 USP13 RPN1 NADK MGST2 ELF2 ARMC12 ANGPT1 SH3TC2 MED13L MCM5 PDE6A TNR CEBPG SMCO1 TTC33 TMEM151B CCDC88B VPS18 CRYL1 PIP5K1B FCER1G MRPL44 CDC42EP3 LPP NUCB2 NHLH1 RNF183 ADGRG3 TMEM201 NECTIN4 SLC25A43 DHODH PMVK EPPK1 MMP17 MTF1 CALHM1 ZNF710 SPMIP3 LRRK1 CDS1 PHGR1 C1orf53 PLEKHM2 AZU1 KIN CCL2 ENO1 VAC14 RALA MYBPHL CARS2 SEC22B TAF4 HYCC1 MEX3B MDH2 DMXL2 PYROXD2 TBC1D23 TNPO2 HLA-DOA ZNF7 MAML3 GABRR2 TIPE3 NR5A1 LSP1 MN1 TMEM37 OGFOD2 XTBD1 TRERF1 NLK PPIA PRAF2 PDZK1IP1 EOGT OXNAD1 PRTN3 ZIC5 PERP SMTNL1 KISS1 NOD2 SPEM2 ATP11B TENT5B ARNT2 SCD GOLPH3 ADGB FAT3 SLC27A1 MSANTD3 TVP23A PRODH SNRNP70 TRIP10 VPS35L RASAL2 DIP2C TRIM27 PLEKHA6 LIMS1 ACAT2 KANK2 INHBE KAT6B CHCHD5 APOC2 URGCP FAM168A PABPC4L PPP1R27 WDR45B CA13 OLFM4 RFX4 CHI3L1 ASPHD1 FER1L6 RNF114 ARRDC5 S100A8 ZFP36L1 NRN1L BAP1 ADGRD2 NPFF TMEM266 PLEKHA7 SIAH1 CYP7B1 TXNDC11 BMP6 CSRNP2 CNTNAP2 LYST JARID2 WDR44 TBATA HLCS SLC35E3 CACNB3 IBTK PGLYRP1 KEL CEP41 PPP2R2A LANCL2 TRAPPC12 PLEKHO2 SACK1E TEAD3 PIP4K2A HMGN4 FAM20C TMEM200B CDC37 STK39 SHE CORO2B ACTR1A H1-8 MATN1 AGPAT4 TK2 PCSK5 SERGEF SLC17A7 CEP104 YTHDF2 LRRC45 VPS52 PCDH7 DEFA4 SMURF2 FEZ1 ERRFI1 PRKACA INPP5A LOXL1 TBC1D13 ADAP1 SGK2 FOXK2 KRTAP1-5 FANCC NXPH3 PANK3 HS3ST3A1 IKZF1 CHST3 TTC32 TCEA3 TTBK1 FMNL2 C3AR1 SYT17 PHRF1 FLYWCH1 BSG FOS MAPRE3 PXT1 SUN5 GNG12 VGLL4 LTV1 STIP1 ACSM5 WDR73 CDHR2 RPRD1B FRY GPI PAPLN MAP7 CMAS LAMC3 PLXDC1 CCR7 FGF2 FNDC5 MTARC1 IGFBP2 PRICKLE4 ANKIB1 RNF40 CUEDC1 MACF1 KDR AGAP2 MFAP4 IL36A SH3BP2 POLE MTOR AVPI1 RANBP9 C17orf75 CBX4 KLHL28 QRFPR CNTNAP5 MYCBP2 ASH1L ETV5 ABCC3 SPMIP4 SPEN UBTD1 ERO1B STK38L LRRC71 AACS C12orf43 ARHGEF10 TPRG1 CLEC11A PDPR STAB1 CCNP VWF ZBTB9 PHLDB1 PPP2R3A PCSK7 PLBD1 COL15A1 CMTR1 MTHFD1L FAM135B ANKRD11 KIAA0319L HOXA2 TPM4 PDE3A GLIS1 ADGRB1 SLC19A2 MNAT1 SLC45A4 FOXK1 MSI2 SNRPE GNA15 LMO2 TBCB RBM33 ESD TLCD5 ST18 C5orf46 SEC16B GTF3C1 IRAK2 SERPINF1 PITX3 FCN1 LIMK2 DCAF4L1 RCAN3 TK1 GOLGA3 EXOC2 NDUFAF1 SNX25 NAA15 MACROD1 GFM1 ZNF136 OPLAH NLGN1 CHD5 PCNX2 MYL10 CABCOCO1 PRIMPOL CEBPB PPP3CC IQSEC1 SHC2 GJB2 CDKL5 KIAA0753 ROR2 SPTB AHCY DAAM2 CCDC33 IL40 DHX29 PDE11A MIER2 KY NEURL3 MEGF6 ANXA3 ANKS1A ROGDI ZNF48 HIVEP2 SLC25A40 CYP26B1 TULP1 MYO15A SLC44A4 MFSD2B SLC25A33 SOX7 MICU3 TSPAN18 ARHGEF17 UBXN1 ENPP6 CHMP7 CD300LB OTUD6B LGALS3BP LMTK3 SYNE3 TRIM40 SLC4A5 CCDC92 CEL PARD3 PSMB6 FAM50B FABP3 TMEM132C MPO SFXN4 FBRSL1 GPR161 SLC39A1 YWHAQ NAPRT CEACAM6 COL24A1 C6orf47 RNASE3 SLC7A10 NTSR1 LRP3 WDR27 LRIG1 UPF1 STARD9 COTL1 STAT5B NUB1 COL7A1 CDH4 ZNF185 ZBTB38 HIBADH PLIN4 KHNYN QTGAL IFIH1 MBOAT2 WNT6 AP3B1 NOL3 POLR3E RHBDL3 PTGER2 ADAMTS1 DAW1 PTPRN CST6 TRPM4 SH3PXD2B APC COA1 CSGALNACT2 MPZL3 TMEM120B HOXB9 MID1 IBA57 THEM6 MATK TFR2 ARHGAP22 SPSB3 CYB5R2 ITGA9 RCBTB2 RCBTB1 CCNI ZNHIT1 HMOX1 COG1 KCNJ12 RIIAD1 IPO7 GGA2 ARL3 SLC2A1 PDHA1 BTN1A1 RCVRN FAM216B YJEFN3 A2ML1 IPO9 ZNF608 S100A5 MAPKAPK3 CRHBP SCUBE1 GATAD2B CAPZB FBXW7 MYH10 PKN3 TTBK2 HCN4 TMT1B SYNGAP1 LIN9 PPP2R5E EXOC4 KDM4B CHMP4B ARID3B SP9 KCNH7 TM4SF5 HEXD TMEM217 TRIM15 CLN8 CFD DOCK10 CKAP4 CHCT1 NGFR FAM3D MTG2 ADAM32 GSK3A BICDL2 FMO1 RNF220 OXER1 AKAP10 NCLN CLPS UBE2E2 RHEB ZNF423 NISCH KCNE3 CYP2W1 CELF6 GLMP HCRTR2 MFHAS1 MRPL38 C2CD4B DPYSL2 GGCT RNF126 RAI1 NOD1 RTP3 DSCAML1 NEIL3 CCDC136 CHRM3 CDRT4 ACSL1 LCN2 RNF130 LRP1 SH3BP4 HOXA5 VSX1 NINL STK17B MYO5C METAP1D GUCY2D NFXL1 YEATS2 VNN1 DDX56 SNX29 MAGI2 PRKCA FLOT1 CLASRP PDE1B PITPNM2 BLVRA SPRYD4 EPC2 CDKAL1 PDLIM2 UBE2O CERK RALGPS1 NRROS SV2A SLC51A LAMA1 ICMT COMT MARCO UNC5A HSPBAP1 YTHDC2 SMCHD1 PCBP4 COX10 VMA22 PPP6R2 CCL25 CAPN14 ESYT2 MRPS22 TBCD SPTLC2 RASEF NDUFA11 IGF1R THBS4 KCNA7 PDE4DIP ADA SPMIP2 SEPTIN11 DEFB1 ARHGAP1 SLC40A1 KLF2 EHBP1L1 FBXL22 GMEB2 ENTHD1 SCRT2 SPEF2 CDC42BPB NOP10 GABRD RUVBL1 TOR1A CLPTM1L LYZ BRAT1 CREB5 ARHGAP10 CHADL RPS6KA2 ATG16L2 NDUFC2 SOD3 CDYL2 EMILIN2 IL20 UBE2Z CD300E FBXL18 ACAP1 ACAT1 METTL22 HIPK4 SEMA6B DENND2C MORN1 MAML1 MRPS7 WFIKKN1 TXNL4A CEP72 TNXB ATXN2 RPL39L PHLDB3 PATJ IL17RA SCPEP1 TMEM87A S100A11 CPNE9 PDCD5 CARD6 TMEM240 BLTP3A NT5DC3 MAPK13 ZAR1L CDR2 RELB TLX1 SIX5 GSR DIDO1 PDIA4 ITGB5 OTUB2 STARD10 CCDC146 OSBP PTPRCAP STAT5A CLMN FBXW4 TBL1XR1 CORO7 SCRG1 SESN3 PTH1R TRIP6 ZBTB20 SAG ECRG4 ZBTB26 DGKA TM4SF1 ALX3 NEU1 CCDC30 DHCR24 MYO1G PER2 EFR3B TXN2 SOX15 ENTREP2 POLQ DOC2B HOXA9 NAV2 TICRR TADA2B SLC1A2 ARL6IP5 KIF5B LAG3 IL1B FCRLB EPHB3 TPCN2 ERICH1 EIF2B5 TRAF1 INPP5B CFAP46 FHIP2B AHRR RNASE8 BCL7B CXCL6 AKAP1 GAL QSOX2 POM121L12 EFNB2 DAGLA SGMS2 CLDN12 TCF7L1 MNDA POLR2A ABCB10 MPG SP6 ITGAE LHX1 KIF13B ADAMTS17 SUCLG2 DPYSL5 SS18L2 KIF24 ABCD1 SHANK1 TSC22D3 CSNK1A1L FMNL1 AMIGO1 C1orf159 TBC1D22B F10 SRL ZDHHC17 ERI3 COG3 RIN3 CDAN1 DNAH17 ZFR MEFV FAM131A TNS3 MIF4GD STK40 GNG7 FYCO1 PGLYRP4 ZNF487 PSTPIP2 TMEM52B RBM8A SLC36A4 GFOD1 GPD1L ANO10 DOCK5 TLL2 F13A1 GMFB MTARC2 NECAB1 MYLK2 ADGRA2 UBASH3B TBC1D10B MROH6 ITPRIP CEP68 ARHGEF10L SLC27A3 SIRT6 CRYBB3 SNX27 BOC STON2 ALOX5AP PIP4K2B GP5 SMCO4 JAZF1 SLC2A5 C2orf68 DDX1 KHDRBS3 PDS5B NDUFA6 TNKS IFT25 LPCAT1 ZFYVE28 HOXB3 EXOC3L1 EXT1 DHRS12 GIPC2 MOSPD2 UCK2 KIF3C LMTK1 CCDC89 TECPR1 RRAGD PPP2R5B POU2F1 YAF2 TRPA1 MR1 USP3 KLHL31 LRG1 ZNF445 SOX13 DHX15 LRRC4B TRNP1 HOXB2 SLC9D1 IL34 USP40 SETD1B CCDC9B EP400 CFAP20 CPEB3 SPHK2 FIGNL2 LCK RAB10 PCGF3 PDLIM1 GAK NRP1 VNN2 AGGF1 ACSF2 SLC6A4 MSH4 CDT1 STMP1 RAB32 LOXL3 PRR14 PPP3R1 NEMP2 RBFOX3 PPP1R13B TRA2B CIROZ TEX261 SLC25A41 DRGX NEURL1B HOXA7 ERMP1 GOLGA5 CPSF2 USP49 FOXJ3 CLDN6 TIMP2 GRPEL1 MICU1 IL1A P2RX1 BRF1 ERMARD PHACTR1 LIPC UBE2Q1 MIA3 OAT SIX2 UBR1 HLA-E SLC4A11 MDFI PCYT2 SUN2 GRK2 ZNF689 NLRP12 AHDC1 ZNF148 TSNARE1 CARMIL1 ZNF783 PPP1R1A CEP162 FSIP1 DUSP22 TSPAN1 POLR2C PARP10 SMAP2 WAS SPEG CDC42EP2 SEMA3C INHBA AOPEP PRRC2A MRPS35 RAB37 TRIM65 CHCHD1 NUAK2 DRC9 CLIC1 NIPAL3 WDR86 NQO2 FOLR3 CRTAC1 SLC2A12 TREM1 ITIH6 PRKAG2 SLC60A1 WDR41 ZNF784 STARD13 ANKRD46 EHD3 CPA3 GINS1 LNX1 DNAAF5 VAX2 TMEM94 RNF217 RDX MTA3 CNOT11 TNFRSF4 CTSS ELMO1 CYP27C1 SDCCAG8 ILDR1 CPQ CPNE2 SYT6 CHST13 ANKRD33B GALNT2 CYTH4 BRD3 MITF EFEMP2 SEMA5B MAP1S DENND3 ZYG11B PGBD5 PRLH RILP C22orf15 GABARAPL2 RNF6 KLF7 WNT4 SUSD6 ANKRD22 VTI1A SAMD12 UNKL FAM8A1 CYRIB MRPL48 PSME3IP1 ZAR1 SHH TSPAN7 KCNE2 GRIN3B D2HGDH CLYBL LCN6 SKI ITGA4 TOMM70 RAB2A PADI1 ADAMTS8 MT2A CMIP MT1E TCP10L BICRA SORCS2 NHSL1 GNG2 AARS2 SLC16A8 CCDC170 SAC3D1 S100P GFI1 KCNE1 KSR1 RANGAP1 KIRREL1 S1PR1 GPR4 PIP4P2 BCL2L10 TACC3 CACUL1 OAS3 CCDC116 NPC1 KLHL8 TP53RK TAPT1 RPS6KA1 ORMDL3 CLASP2 TTC36 SPNS3 CORO1C PLXNB2 CFAP298 MTSS1 WDR88 RETN KLHDC10 HEG1 FAN1 TREX2 ANGPT4 LY6G6C ZBTB48 FAM178B IFNGR2 PDGFRB LGALS3 PWWP2A EFNB1 EEF1AKMT1 FCHSD2 RNASE11 DIS3L2 VDAC2 VWA7 DVL3 DENND2D RILPL1 PLD5 FAM13A SMAD3 S100A12 WFDC2 STK38 SEC22A COLGALT2 NFIX AHCYL1 APOC3 LRP5 SAMTOR STK32C KCNJ9 CCDC102A SECISBP2 ANKRD39 DNAI1 ARHGEF26 C1orf35 ADGRD1 MRGPRE KDM5B FAM110B CNOT9 CCDC40 AKR1B1 TSC22D4 TRAM2 CCDC69 GPRC5A CASR IQGAP1 NACC2 TUBGCP2 CSPG4 ZNF844 REXO1 ZNF282 ZNRF2 RTN4R KRT6A PRKCE ONECUT3 PLEK2 SEC61A1 RARRES2 MARCHF6 HAUS6 LPCAT2 ARHGEF6 EPHX1 GALR3 IRS2 SIM1 KLHL33 TKFC PLEKHM3 TMTC2 RNF168 SMG1 CXCR5 STPG4 ABCC2 GNAQ MMP13 SCN8A ARAP1 IGSF8 F12 SH3GL1 MCM2 TMEM100 RSPRY1 IL3 MARCKSL1 GAS7 TNFRSF1A SH3TC1 BMP2 ARHGEF3 ST6GALNAC2

Column: pone.0182455.s006.xlsx-Lymphocyte-II-UCSC_RefGene_Name
Genes (1000): THBS1 SBK1 CNGA4 ARID3B NADK DHRS3 USP47 PDCD1LG2 ARSG RIN3 OLFML3 ADCY6 PLA2G1B TRPM8 GJA8 MAN1C1 SNIP1 NUDT19 ITGA11 IGFBP4 THUMPD1 CBX4 ZFAND3 CCDC70 PITPNM2 SCAMP2 EPHA4 ANKH SRPK2 GALNT2 TMEM273 GPRIN3 CELSR1 FAM20A BMPR2 ENPP5 DDX10 HS6ST1 ANGPT1 ASPHD2 POLR2B USP36 CIAO3 TEC E2F8 SECTM1 TIFAB KIF26B GIMAP7 TBC1D8 SH2B3 B4GALT3 KIF13B RCBTB2 IFI30 TSPAN5 DTX1 KCNN4 IFT140 MXD4 PTDSS1 EVL CRAMP1 ARHGAP22 HHEX ABCA7 CLDND2 HLA-DRA ALPI SERGEF AGBL1 NUFIP2 ADHFE1 SOX10 KMO PDE7B TSPAN13 PLAAT4 HECW2 ABRAXAS1 WDR86 HAAO KATNB1 SLC35F3 SECISBP2L KLRB1 CCDC57 CST7 CLYBL BTBD18 UBA2 RAB3D RXRA NTAN1 MACF1 LRP5 COTL1 HK2 CSF1R LETM1 POMT2 EPGN PPM1J MTMR10 MAP4K2 CXCR5 MMP23B WNT9A COMMD3 GCNT2 MOB3C NKG7 KCND1 FSIP1 ACR MAST1 TRABD KLRK1 SMYD2 VGLL4 PPFIBP2 EVA1A ATP10A GLCCI1 ITPKB RPP21 DCAF12 SNN ZBTB38 CDC42BPG FTO ZAP70 H2AX NEIL1 PALD1 NANOS3 BCAT1 ANKRD40 ZNF786 ACAP3 PROZ MICAL3 CYB5B NPPA EPS15L1 LRIG1 ACTN4 SIK3 PCNT MACROD1 GTF3C1 RORA PAPLN WDR37 CLEC16A IL3 TFPI2 ARMH1 UBA7 RINL ANKRD44 CD7 SSU72 TCF25 PLD6 GRK5 CABCOCO1 GPR150 PCED1B PROCA1 ZMIZ1 SND1 DEDD2 ZNF518B MPEG1 TFAP2E DAD1 S1PR1 PEX14 JCAD GNA15 PARD3 EVPLL SYNJ2 TMEM39A MYH15 CCDC33 SYT17 CSF2 ARHGEF19 IFITM1 HEATR9 TIMELESS NRM RAB26 TMEM63A GALNT7 ADAP2 KCTD9 XYLT1 VPREB1 PON1 TRAF4 OR10T2 BLM MYOM2 ARRDC2 NKTR ELMO1 KIF21A COL9A2 LASP1 NAPG SYT12 IGFBP7 EGF PRKCH SLC47A1 STK39 PLXND1 LRCH3 NAGPA ASB1 PIM1 KLHL6 PPM1E CHN2 MAFA ICAM1 ADORA2A AANAT CLDN6 RIN2 CHSY1 ZNF800 TRIO CARMIL1 NMNAT1 SLFN5 NAB1 GNA14 PRDM1 MOSPD3 GKN1 TMEM170B PLEKHO1 HLX IGDCC4 PCMTD1 NEK7 SIPA1L1 CAMKMT AEBP1 MNT EXT1 HAPSTR1 GALNT3 GAL3ST2 TRIM62 SLC2A12 MATK ZSCAN22 TNFRSF4 ADAMTS17 E2F3 NUDT17 DOCK2 RASSF4 WNT5B CA2 ZMYND19 BMAL2 ATF7IP HIP1R TERF2IP BUB1 NUAK2 NPLOC4 CTDSP2 TNF KLHDC4 MRM1 SCGB2A1 IGF2BP3 CABLES1 ETS1 CNKSR3 SCLT1 DAB2IP SRC ALDH2 CIAO1 CCDC88C TTC12 SH2D3A DQX1 TLR6 TRAP1 GNA12 RIPK1 MTHFD1 TNFRSF8 RUBCNL PDXP RMDN1 ACOT7 KRT84 MARCKSL1 PCF11 SGMS1 BMI1 NMRAL1 EBF4 SBF2 NUP214 WIPF2 ZFX IVNS1ABP SH3TC1 CPNE2 TBC1D16 NMNAT2 AHNAK VIPR2 NR2F6 ZGLP1 CLN6 MMP9 NUP210 WDR45B PCBD2 ATP9B SMURF2 ANKRD33B CRTAM HLA-DMA DRAXIN ZDHHC18 CLCN4 DDX5 ZNF831 ZC2HC1A JARID2 ACTB CD3E TREML2 MCEMP1 WDR82 AOPEP ARHGAP31 ZNF362 CBLB DENND3 TMPRSS6 RTN4RL2 MBOAT2 TBC1D14 TGFBR3 FOXK2 SAMD3 MAN2B2 YJEFN3 ADORA3 FZR1 MKLN1 ZNF512B PCDH12 VAMP2 SLC6A16 PSD2 LCK ZFR2 GLIS1 LRRK1 DAPP1 ILDR1 APOC3 CNP ITK CDC5L BNIP2 FSD1 COX10 SETD7 ADAP1 KCNN3 DR1 ZZEF1 SHLD1 RPL39L IER5 SCNN1A HCAR1 KCNK12 CCDC85C GNAI3 EXOC4 PHF12 TLCD3A NT5C3B LHFPL2 CFAP410 UCK2 PRKCE IRAK2 OTULIN UBXN2A HELZ2 EML5 PRSS38 PRKCA LAMC1 WDR27 FAT3 INPP5A TMEM132E SCMH1 CDC40 CPD POGK FGFBP2 CYGB RFTN1 TNFRSF1B ADAR CLN8 ARHGAP27 EIF5A2 MAPK1 ZNF592 NACC2 CD81 AHDC1 GPRC5C CD86 FLI1 PIP4K2A ATP6V1C1 EOMES ACAA2 CFAP45 PRKCQ KLRG1 MS4A4A TPST2 RBM14 AKNA LRRK2 EVI5 NXPH4 POU2F1 TMA16 SPIRE2 YPEL4 TNFRSF1A CSNK1G2 DNAJB14 RHOU PIEZO1 GALK1 SEC31B LZTS2 USP10 SLC6A18 TMX1 MLLT3 TOLLIP CD72 HTT SLC68A1 FAM107B CD180 CCNG2 CCNJL NTMT1 TOX WASHC4 IL18RAP RFX1 TRIM47 RAPGEF1 ZHX2 PIK3CD HCFC1 GRID2IP CFAP77 BMP3 TBC1D9 WFIKKN2 IFI16 DGKQ ARHGEF12 NAP1L4 PADI2 ZNF281 ZC3H12D RHOV RUNX3 AKAP11 LPCAT4 TRAK1 SPINK2 PTOV1 UNKL GAK CD160 IL20 KLF12 CATSPERB ESPN GZMH TTC39C SHQ1 SOCS2 CHMP4C KANK2 MORC2 SNX31 DNAI3 PURA SLC25A20 CUEDC1 ADARB2 CEP135 ANK2 NOL4L TMEM167B NELFB SRMS DEFB129 GNAI1 CDKN2AIP CIMIP6 RILPL1 TMEM65 CHD9 PEAK1 RADIL GBP2 PPP6R2 DHCR24 DNASE1L3 CDIP1 UVRAG UNC13A GPR31 GOLGA3 LGALS8 PIK3R2 SPTBN2 NOTCH4 NPEPL1 LMAN2 KCNN1 HOXB3 CBFA2T3 ERGIC1 IFNGR2 RTP5 VWA2 GAPT DPEP2 DEAF1 SALL2 RAI1 LZTS1 ADAMTS1 MTSS1 CBL GNAQ PRKD3 KCNA3 RALGDS SEPTIN9 LSP1 SARAF TNFRSF10D ZNF823 ERC2 TLR5 TSEN54 TMEM131 EFCAB11 OCSTAMP PNOC SLC2A5 GZMB ARAP2 SWAP70 TAF4 PRR16 PRR15L HEXIM1 UTP4 FBXL18 SPATA31H1 MAST3 CARD11 PIP5KL1 ARMC9 SLC9A8 MRPS22 SNX29 SORL1 GATAD2A LRP4 SAMD8 CD22 RALGAPA2 TTYH3 BIRC2 REM2 DCBLD1 AKAP6 NAT9 LAMC3 DIP2C TIGIT IRF2 ERI3 ARID3A METAP1D GIMAP5 PARP10 TMCO4 SLC45A4 C3orf52 FBXL17 HP1BP3 STX18 FYCO1 DOK4 GRTP1 GINS4 DUSP7 HDAC4 ARL11 CYRIA TXK LRPAP1 PLCH2 EMC2 ITGB3 NOD1 SPTBN5 HAMP ARID5B ZBTB17 STK10 CDRT4 TNFSF15 PTPN6 MTA2 TRIM40 PIP4K2B ITPR2 DENND2D GML SLAMF8 PGLS CAPN5 PDIA6 CHD4 SAMD12 SLC29A3 ZMYND10 STIM1 IGF1R ARL5C IL31RA SLC15A4 TRIM26 SFT2D1 GOLGA7B MAL2 HMGB1 ITGB2 TMED1 MYADM ALDH1A3 TBCD RAB43 PARP8 B2M CORO1C QSER1 CTC1 CD300LB TTC28 KCNQ1 GINS1 TXNDC11 CD226 ZNRF1 ZNF785 ZNF768 NEK5 FZD5 CDC42EP3 HELB PCNX4 N4BP3 CSF2RB SLC25A15 NCR2 ADGRE3 NFKBIE MAP7 RASSF3 KLHL30 CEBPE KLF13 ADPRH WDTC1 WASL SNRPF SH3RF3 NUDCD3 TBX4 ACRBP KLF7 SOX5 KAZALD1 KBTBD12 TMEM163 NT5E IQGAP3 LYPLAL1 SPEG ITGBL1 SPTB PIK3C2A JMJD6 ULBP3 SPRY2 CASKIN1 IL10RB PIK3C2B HPS3 DPF3 PLD4 SLC25A24 EGLN1 TMEM245 LYL1 KLHL29 ZBTB18 ZNF236 S100A11 ADAM19 FYN EGLN2 ANKRD11 RASA3 CSRNP1 EHD4 KCNIP1 ABAT ZNF668 RSPH3 SPOCK2 CLN5 POMP ACKR3 FOXN3 ZNF81 IQCH HYCC1 ATP6V0A2 BRDT PIGR SRCAP MSI1 PAIP2B LZTFL1 SRSF3 APPL1 GALNT14 CD248 CA8 UNC5B FBLN5 DNAJC4 QSOX2 CHRNB1 TIPARP USP2 IGF2R CCDC106 NMU SEPTIN1 CCDC12 TNFRSF19 IFIT2 KIAA0513 FAM117A DRC7 SLX4 TOR4A SPEN WDFY4 RBM47 FASLG DCAF5 ATP4B DOCK5 FGF2 ABTB3 PFDN1 AHRR MINDY4 DGAT2 EPS8L2 NKAIN2 BAHD1 AMPD3 TLDC2 FLOT1 TTC38 UNC13D RND2 LIMD1 ANKRD26 PTTG1 SLC9D1 FRMD8 NFIX CPA2 FAM91A1 ALPL PLXDC1 SLFN13 SORBS3 NCKAP1L SKI ZNF658 SPSB1 MACIR LPCAT1 DTHD1 HOXA6 ANKRD24 TTLL4 UNC93B1 RAB17 MICOS10 LRRC25 MOB3B EFR3A MEIS1 CRIP1 GFRA3 RING1 TUBB MAP3K5 MAP1S GALNT6 SPOPL IRF2BPL GPR25 COL26A1 PTK6 ITGAX MGAT5 PGGHG MYBPC2 PTGER4 SLC12A7 ITGA9 BTBD19 ZBTB48 HSBP1 SLC9A1 HDDC2 AGAP3 ISCA1 PLEKHA6 IL7 IL1B SSH2 STAM2 HEXB EXOC2 PRRT3 SOAT2 TG DCPS TC2N ESRP2 PIK3R5 BRD2 IL13 MVB12B ANKRD10 CAPN1 AP1S2 TARBP1 ANO7 BCL9L ALOX5AP JAK2 ZCCHC8 DDAH2 FRRS1 PTPN4 RNF145 MSI2 SAFB B3GNT2 ZC3H12B KRT1 OR6P1 CX3CL1 DLAT STAT5B ZCCHC14 PLXNA3 TMEM184B TNFAIP3 LINGO3 MRPL23 ETV6 RLIG1 CHD7 IFIT1B SYNGAP1 WNK2 NPHP4 NME4 CDK19 LY6G5C LCP2 ARHGAP32 TRIM2 GBGT1 EPHX4 RAB3GAP1 GZMM UVSSA IKBKE LAMP1 ST3GAL6 CAMP NOTCH1 SLFN12L AOAH BLVRA FKBP5 TPST1 CCDC171 CTSZ CPLANE2 TNIP3 GPR65 SLC38A2 PLEKHF1 FOXK1 FAM114A1 IQSEC1 TACC1 INPP5F ZFPM1 PAPSS1 NSUN7 CTNNA1 ANKRD45 CYSTM1 FHL2 SLC22A5 RAB11FIP4 EFNB2 TMEM39B ZCCHC3 XKR6 IFNG FOXP1 IFT57 EMID1 P2RX1 SFMBT2 RAB37 RRAGD ZNF574 IRF1 IL12A ARMC2 SERINC5 ANKFY1 MEF2D CCDC92 TTLL9 PRDM8 IL2RB HECA DHRS11 RNF144B CD300A ITM2B NDUFA12 D2HGDH
